Paper: PMC4620971
Source: Rummagene, which extracts columns of genes from supplementary tables. Genes are given as human symbols even where the study used another organism, and not in the table's order.

Column: main.nxml--Family_name
Caption: encoding proteins with tyrosine kinase activity, 58 encode receptors divided into 20 subfamilies [9,10] (**Table 1**)  Classification and characteristics of the human RTKsEGFRInsulin RPDGFRVEGFRFGFRCCKNGFRHGFREPHRAXLTIERYKDDRRETROSLTKRORMUSKLMRUndetermined
Genes (14): AXL, CCK, DDR1, EGFR, KDR, LTK, MET, MUSK, NGFR, PDGFRB, RET, ROS1, RYK, TIE1
